Paper: PMC11080659
Gene lists read by software from the paper's tables and supplementary files (Rummagene). Names were converted to human gene symbols, whatever the organism studied; row order is not kept.

Column: mjad072_supplemental_file.pdf-15-Gene_name
Genes (7): CDC25B, GADD45A, BBC3, SKP1, MAD2L1, YWHAB, GADD45B
